Gene lists read by software from the paper's tables and supplementary files (Rummagene). Names were converted to human gene symbols, whatever the organism studied; row order is not kept.

Genes (5): FAS, GAPDH, IGF2BP2, KRT8, METTL3
Column: peerj-11-16308-s003.xlsx-Figure_4D-Unnamed_17
Caption: Raw data for statistical analysis  Click here for additional data file

Paper: PMC10668859
